Paper: PMC13237317
Source: Rummagene, which extracts columns of genes from supplementary tables. Genes are given as human symbols even where the study used another organism, and not in the table's order.

Column: 18_2025_6006_MOESM3_ESM.xlsx-EV_proteomics_data-Gene_names
Genes (1963): A2M, AACS, AAK1, AAMP, AARS1, AASDHPPT, ABCA13, ABCC1, ABCE1, ABCF1, ABCF2, ABCF3, ABI1, ABI3, ABR, ABRAXAS2, ACAA2, ACACA, ACADVL, ACAP2, ACAT1, ACAT2, ACBD3, ACE, ACIN1, ACLY, ACO1, ACO2, ACOT7, ACOT9, ACP1, ACP2, ACSL4, ACTB, ACTG1, ACTL6A, ACTN1, ACTN4, ACTR10, ACTR1A, ACTR1B, ACTR2, ACTR3, ADAM9, ADAMTS1, ADH5, ADK, ADPRS, ADRM1, ADSL, ADSS2, AEBP1, AFAP1, AGA, AGAP2, AGL, AGO2, AGRN, AHCY, AHCYL2, AHNAK, AHNAK2, AHSA1, AHSG, AIFM1, AIMP1, AIMP2, AIP, AK1, AK2, AKAP12, AKR1A1, AKR1B1, AKR1C3, AKT1, ALAD, ALCAM, ALDH16A1, ALDH18A1, ALDH1A1, ALDH1A3, ALDH1B1, ALDH2, ALDH7A1, ALDH9A1, ALDOA, ALDOC, ALYREF, AMDHD2, AMPD2, ANGPT2, ANKFY1, ANKRD45, ANP32A, ANP32B, ANP32E, ANPEP, ANXA1, ANXA11, ANXA3, ANXA4, ANXA5, ANXA6, ANXA7, AP1B1, AP1G1, AP1M1, AP2A1, AP2A2, AP2B1, AP2M1, AP2S1, AP3B1, AP3D1, AP3M1, APEH, APEX1, API5, APIP, APLP2, APOA1, APOA2, APOB, APOBEC3C, APOH, APOL2, APP, APPL1, APRT, ARCN1, ARF4, ARF6, ARFGEF1, ARFGEF2, ARG1, ARHGAP1, ARHGAP17, ARHGAP18, ARHGDIA, ARHGDIB, ARHGEF1, ARHGEF10, ARHGEF18, ARHGEF2, ARL3, ARL6IP5, ARMC9, ARPC1A, ARPC1B, ARPC2, ARPC3, ARPC5, ARPC5L, ARRB1, ARSA, ARSB, ASAH1, ASL, ASMTL, ASNS, ASRGL1, ATG3, ATG7, ATIC, ATL3, ATP1A1, ATP1B1, ATP1B3, ATP2A2, ATP5F1A, ATP5F1B, ATP5PB, ATP5PO, ATP6V1A, ATP6V1B2, ATP6V1E1, ATP6V1G1, ATP6V1H, ATRN, ATXN10, AXL, AZGP1, B2M, BABAM1, BABAM2, BAG2, BAG3, BAG5, BANF1, BASP1, BAX, BCAM, BCAT1, BCCIP, BCLAF1, BGN, BICD2, BIN1, BIRC6, BKGD, BLM, BLMH, BLVRA, BLVRB, BMX, BPGM, BPNT1, BSG, BST2, BTD, BTF3, BUB3, BZW1, BZW2, C1QBP, C1QTNF5, C3, C5orf22, CACYBP, CAD, CALD1, CALML5, CALR, CALU, CAND1, CANX, CAP1, CAP2, CAPG, CAPN1, CAPN2, CAPNS1, CAPRIN1, CAPZA1, CAPZA2, CAPZB, CARD6, CARM1, CARS1, CASP14, CASP3, CASP7, CAST, CAT, CAV1, CAVIN1, CAVIN2, CBR1, CBR3, CBS, CBX3, CCAR2, CCDC22, CCDC33, CCDC50, CCDC6, CCDC93, CCN1, CCN2, CCNB1, CCT2, CCT3, CCT4, CCT5, CCT6A, CCT6B, CCT7, CCT8, CD109, CD151, CD44, CD59, CD63, CD9, CD93, CDC37, CDC42, CDC42BPA, CDC42BPB, CDH11, CDH13, CDH2, CDH5, CDK5RAP3, CDSN, CDV3, CERT1, CFH, CFI, CFL1, CFL2, CHM, CHMP4B, CHORDC1, CIAO1, CIAPIN1, CIRBP, CKAP4, CKAP5, CLEC14A, CLIC1, CLIC4, CLIP1, CLN5, CLNS1A, CLSTN1, CLTA, CLTB, CLTC, CLU, CLUH, CMAS, CMPK1, CNBP, CNDP2, CNGB3, CNN2, CNN3, CNOT12, CNP, COASY, COL4A1, COL4A2, COL5A1, COL5A2, COL6A1, COL8A1, COLGALT1, COMMD9, COMT, COPA, COPB1, COPB2, COPE, COPG1, COPG2, COPS2, COPS3, COPS4, COPS5, COPS6, COPS7A, COPS7B, COPS8, COPZ1, CORO1B, CORO1C, COTL1, CPNE1, CPNE3, CPPED1, CPQ, CPSF6, CRIM1, CRIP2, CRK, CRTAP, CRYL1, CRYZ, CRYZL1, CS, CSDE1, CSE1L, CSK, CSNK2A2, CSRP1, CSTB, CSTF2, CTBP1, CTNNA1, CTNNA2, CTNNB1, CTNND1, CTPS1, CTPS2, CTSA, CTSB, CTSC, CTSD, CTSL, CTSZ, CTTN, CTTNBP2NL, CUL1, CUL2, CUL3, CUL4A, CUL4B, CUL5, CUTA, CUTC, CYB5R3, CYFIP1, CYFIP2, CYRIB, CZIB, DAB2, DAG1, DARS1, DAZAP1, DBN1, DBNL, DCAF8, DCBLD2, DCD, DCHS1, DCPH1, DCPS, DCTN2, DCTN4, DCTN5, DCTN6, DCTPP1, DCUN1D1, DDAH1, DDAH2, DDB1, DDB2, DDI2, DDOST, DDX1, DDX17, DDX21, DDX23, DDX39A, DDX39B, DDX42, DDX46, DDX47, DDX5, DDX6, DECR1, DEK, DERA, DFFA, DHPS, DHX15, DHX29, DHX36, DHX9, DIAPH1, DIS3, DIS3L2, DKC1, DKK3, DLD, DLG1, DLST, DNAAF5, DNAJA1, DNAJA2, DNAJA4, DNAJB1, DNAJB11, DNAJB4, DNAJC10, DNAJC13, DNAJC2, DNAJC7, DNAJC8, DNASE2, DNM1L, DNM2, DNMBP, DNMT1, DNPEP, DNPH1, DOCK1, DOCK10, DOCK4, DOCK6, DOCK9, DPP3, DPP7, DPP8, DPP9, DPYD, DPYSL2, DPYSL3, DPYSL4, DRG1, DRG2, DSC1, DSG1, DSP, DST, DSTN, DTD1, DTYMK, DUT, DYNC1H1, DYNC1I2, DYNC1LI1, DYNC1LI2, DYNLT1, DYSF, ECE1, ECH1, ECHS1, EDC4, EDF1, EEA1, EEF1B2, EEF1D, EEF1G, EEF2, EEF2K, EFEMP1, EFTUD2, EHD1, EHD2, EHD4, EIF2A, EIF2AK2, EIF2B1, EIF2B2, EIF2B3, EIF2B4, EIF2B5, EIF2S1, EIF2S2, EIF3A, EIF3B, EIF3D, EIF3E, EIF3F, EIF3G, EIF3H, EIF3I, EIF3J, EIF3K, EIF3L, EIF3M, EIF4A1, EIF4A2, EIF4A3, EIF4B, EIF4E, EIF4G1, EIF4G2, EIF4H, EIF5, EIF5B, EIF6, EIPR1, ELAC2, ELAVL1, ELMO1, ELOB, ELOC, ELP1, ELP2, ELP3, EMD, EML1, EML2, EML3, EML4, ENG, ENO1, ENO2, EOGT, EPB41L2, EPB41L3, EPHA2, EPHB2, EPHB4, EPRS1, EPS15L1, ERAP1, ERAP2, ERC1, ERH, ERI1, ERO1A, ERP29, ERP44, ESD, ESM1, ESYT1, ETF1, ETFA, ETFB, EWSR1, EXOC1, EXOC2, EXOC3, EXOC4, EXOC6, EXOC7, EXOC8, EXOSC4, EXOSC6, EXT1, EXT2, EXTL2, EZR, F11R, FABP5, FAH, FAHD2A, FAM107B, FAM114A1, FAM120A, FAM120B, FARSA, FARSB, FASN, FAU, FBL, FBLIM1, FBLN1, FBN1, FBN2, FCSK, FDPS, FEN1, FERMT2, FERMT3, FH, FHL1, FHL2, FHL3, FHOD1, FILIP1L, FKBP10, FKBP3, FKBP4, FKBP5, FKBP9, FLII, FLNA, FLNB, FLNC, FLOT1, FLOT2, FLT1, FN1, FNBP1L, FNTA, FOCAD, FSCN1, FSTL1, FTH1, FTL, FTO, FTSJ1, FUBP1, FUBP3, FUCA1, FUCA2, FUS, G3BP1, G3BP2, G6PD, GAA, GALK1, GALNS, GALNT1, GANAB, GAPDH, GAPVD1, GART, GATD1, GBA1, GBE1, GBF1, GBP1, GBP2, GCLC, GCLM, GCN1, GDI1, GDI2, GEMIN5, GET3, GFPT1, GFUS, GGCT, GGH, GIMAP4, GIMAP6, GINS3, GLB1, GLCE, GLG1, GLMN, GLO1, GLOD4, GLRX3, GLS, GLUL, GMDS, GMPPA, GMPPB, GMPR, GMPR2, GMPS, GNAI2, GNAQ, GNAS, GNB1, GNB2, GNB4, GNG12, GNL1, GNPDA1, GNPDA2, GNPNAT1, GNS, GOLGA3, GOLM1, GOT1, GOT2, GPHN, GPI, GPN1, GPS1, GPX1, GPX4, GRHPR, GRN, GRWD1, GSDME, GSK3B, GSN, GSPT1, GSPT2, GSR, GSS, GSTM3, GSTO1, GSTP1, GTF2I, GTPBP4, GUSB, GYG1, GYS1, H1-0, H1-10, H1-2, H1-5, H4C1, H6PD, HADH, HADHA, HADHB, HAGH, HAL, HARS1, HAT1, HCFC1, HCLS1, HDAC2, HDGF, HDLBP, HEATR3, HEATR5A, HEBP2, HECTD1, HECTD3, HELZ2, HERC4, HEXA, HEXB, HGS, HHIP, HIBADH, HINT1, HIP1R, HK1, HLA-A, HLA-B, HMGA1, HMGA2, HMGB1, HMGB2, HMGCS1, HMOX1, HNRNPA0, HNRNPA2B1, HNRNPA3, HNRNPAB, HNRNPC, HNRNPD, HNRNPDL, HNRNPF, HNRNPH1, HNRNPH2, HNRNPH3, HNRNPK, HNRNPL, HNRNPM, HNRNPR, HNRNPU, HNRNPUL1, HOOK3, HP1BP3, HPRT1, HPX, HSD17B10, HSD17B12, HSD17B4, HSP90AA1, HSP90AB1, HSP90B1, HSPA13, HSPA4, HSPA4L, HSPA5, HSPA8, HSPA9, HSPB1, HSPBP1, HSPD1, HSPE1, HSPG2, HSPH1, HTRA1, HUWE1, HYI, HYOU1, IAH1, IARS1, ICAM1, ICAM2, IDE, IDH1, IDH2, IDH3A, IFI16, IFI35, IFI44, IFIH1, IFIT1, IGF2BP2, IGF2BP3, IGF2R, IGFBP7, IL33R, IL6ST, ILF2, ILF3, ILK, IMMT, IMPA1, IMPDH1, IMPDH2, INF2, INPP1, IPO11, IPO4, IPO5, IPO7, IPO8, IPO9, IQGAP1, IRGQ, ISG15, ISOC1, IST1, ISYNA1, ITGA2, ITGA3, ITGA5, ITGAV, ITGB1, ITGB3, ITIH4, JAG1, JPT1, JUP, KARS1, KATNAL2, KCMF1, KCTD12, KDSR, KHDRBS1, KHSRP, KIF5B, KLC1, KLHL4, KNDC1, KNTC1, KPNA1, KPNA2, KPNA3, KPNA4, KPNB1, KPRP, KRT18, KRT2, KRT6B, KTN1, KYAT1, KYAT3, L3HYPDH, LAGE3, LAMA4, LAMA5, LAMB1, LAMC1, LAMC2, LAMP1, LAMP2, LAP3, LARP1, LARP4, LARS1, LASP1, LDHA, LDHB, LDLR, LGALS1, LGALS3, LGALS3BP, LGMN, LIMA1, LIMS1, LMAN1, LMAN2, LMF2, LMNA, LMNB1, LMNB2, LNPEP, LONP1, LOXL2, LPP, LRBA, LRPPRC, LRRC40, LRRC47, LRRC59, LRRFIP1, LRRFIP2, LSG1, LSM2, LSM3, LSM4, LSM5, LSM6, LSM7, LSM8, LTA4H, LTBP1, LTBP2, LY75, LYPLA1, LYPLA2, LYZ, MACF1, MACROH2A1, MAGED2, MAN2B1, MAN2B2, MAN2C1, MAP1B, MAP1S, MAP2K1, MAP2K2, MAP4, MAP7D1, MAPK1, MAPK14, MAPK3, MAPRE1, MAPRE2, MARCKS, MARCKSL1, MAT2A, MAT2B, MATR3, MCAM, MCM2, MCM3, MCM4, MCM5, MCM6, MCM7, MCMBP, MCTS1, MDH1, MDH2, ME1, ME2, MEMO1, MET, METAP1, METAP2, METTL1, MGLL, MIF, MINPP1, MLKL, MMP1, MMP14, MMP2, MMRN1, MMRN2, MMS19, MOGS, MON2, MPI, MPST, MRC2, MRI1, MRTO4, MSH2, MSN, MT-CO2, MTAP, MTDH, MTHFD1, MTMR6, MTMR9, MTPN, MTR, MTREX, MVB12A, MVD, MVP, MX1, MYDGF, MYG1, MYH10, MYH14, MYH9, MYL6, MYO1C, MYO5A, MYOF, NAA10, NAA15, NAA25, NAA50, NACA, NADSYN1, NAE1, NAGA, NAGK, NAGLU, NAMPT, NANS, NAP1L1, NAP1L4, NAPRT, NARS1, NASP, NAXE, NCAPD2, NCAPG, NCAPH, NCBP1, NCEH1, NCK1, NCKAP1, NCSTN, NDRG1, NDUFS1, NECAP2, NECTIN2, NEK9, NELFB, NEMF, NES, NEU1, NF2, NFKB1, NHERF1, NHERF2, NHLRC2, NIBAN2, NID1, NIF3L1, NIFK, NIT1, NIT2, NLGN1, NLN, NMD3, NME1, NMI, NMT1, NMT2, NNMT, NNT, NOB1, NONO, NOP2, NOP56, NOP58, NPC2, NPEPL1, NPEPPS, NPLOC4, NPM1, NPM3, NQO1, NQO2, NRBP1, NRCAM, NRDC, NRP1, NSF, NSFL1C, NSUN2, NT5C2, NT5DC1, NT5E, NUBP1, NUCB1, NUCKS1, NUCLEOLIN, NUDC, NUDCD1, NUDCD2, NUDCD3, NUDT21, NUDT5, NUDT9, NUP37, NUP62, NUP93, NUTF2, NXF1, NXN, OAS3, OCIAD2, OGA, OGDH, OGFOD1, OGT, OLA1, OPTN, OSBP, OSBPL11, OSBPL9, OSGEP, OSTC, OSTF1, OTUB1, OVCA2, OXCT1, OXSR1, P3H1, P4HA1, P4HB, PA2G4, PAAF1, PABPC4, PABPN1, PACSIN1, PACSIN2, PAFAH1B1, PAFAH1B2, PAICS, PAIP1, PAK2, PALM2AKAP2, PALMD, PANK4, PAPSS1, PAPSS2, PARK7, PARP1, PARP14, PARP4, PARP9, PARVA, PAXX, PBDC1, PCBD1, PCBP1, PCBP2, PCDH1, PCMT1, PCNA, PCNP, PCYT1A, PCYT2, PDCD1LG2, PDCD5, PDCD6IP, PDCL, PDCL3, PDE12, PDHA1, PDHB, PDIA3, PDIA4, PDIA6, PDLIM1, PDLIM3, PDLIM4, PDLIM5, PDLIM7, PDXDC1, PDXK, PEA15, PEBP1, PECAM1, PEF1, PELO, PEPD, PES1, PFAS, PFDN1, PFDN2, PFDN4, PFDN5, PFDN6, PFKL, PFKM, PFKP, PFN1, PFN2, PGAM1, PGD, PGGT1B, PGK1, PGLS, PGM1, PGM2, PGM2L1, PGM3, PGP, PGRMC2, PHB1, PHB2, PHGDH, PHPT1, PICALM, PIK3C3, PIK3R4, PIR, PITPNA, PITPNB, PITRM1, PKM, PKP1, PLA2G15, PLAA, PLAT, PLBD2, PLCB3, PLCG1, PLD3, PLEC, PLIN3, PLOD1, PLOD2, PLOD3, PLP2, PLPBP, PLS3, PLTP, PLXNA2, PLXND1, PML, PMM2, PMVK, PNP, PNPO, PNPT1, PODXL, POGLUT3, POLR2B, POLR2C, POP1, POSTN, PPA1, PPA2, PPAT, PPFIBP1, PPIA, PPIB, PPID, PPM1F, PPM1G, PPME1, PPP1CA, PPP1CB, PPP1CC, PPP1R12A, PPP1R7, PPP2CA, PPP2CB, PPP2R1A, PPP2R1B, PPP2R2A, PPP2R5C, PPP2R5D, PPP2R5E, PPP3CA, PPP4C, PPP4R1, PPP4R2, PPP4R3A, PPP5C, PPP6C, PPP6R3, PPT1, PPWD1, PRCP, PRDX1, PRDX2, PRDX3, PRDX4, PRDX5, PRDX6, PREP, PREPL, PREX1, PRKACB, PRKAR1A, PRKAR2A, PRKAR2B, PRKCSH, PRKDC, PRMT1, PRMT5, PROCR, PRPF19, PRPF39, PRPF8, PRPSAP1, PRPSAP2, PRRC1, PRRC2C, PRSS23, PRSS3, PRXL2A, PSAP, PSAT1, PSMA1, PSMA2, PSMA3, PSMA4, PSMA5, PSMA6, PSMA7, PSMB1, PSMB10, PSMB2, PSMB3, PSMB4, PSMB5, PSMB6, PSMB7, PSMB9, PSMC1, PSMC2, PSMC3, PSMC4, PSMC5, PSMC6, PSMD1, PSMD10, PSMD11, PSMD12, PSMD13, PSMD14, PSMD2, PSMD3, PSMD4, PSMD5, PSMD6, PSMD7, PSMD8, PSMD9, PSME1, PSME2, PSME3, PSME4, PSMG1, PSMG2, PSPC1, PSPH, PTBP1, PTGES3, PTGR1, PTK2, PTMA, PTPN1, PTPN11, PTPN12, PTPRB, PTPRF, PTPRG, PTPRK, PTPRM, PTX3, PUF60, PURA, PURB, PUS7, PVR, PWP1, PXDN, PXN, PYCR1, PYCR3, PYGB, PYGL, PYM1, QDPR, QKI, QSOX1, QTRT1, RAB10, RAB13, RAB14, RAB1A, RAB21, RAB2A, RAB35, RAB3GAP2, RAB5C, RAB7A, RAB8A, RABEP1, RABEP2, RABGAP1, RABGGTA, RABGGTB, RAC2, RACK1, RAD23B, RAI14, RALA, RALY, RAN, RANBP1, RANBP3, RANBP6, RANGAP1, RAP1GDS1, RARS1, RASA1, RASA3, RASIP1, RBBP4, RBBP7, RBM12, RBM14, RBM3, RBM39, RBMS2, RBX1, RCC1, RCC2, RCN1, RCN3, RDX, RECQL, REEP5, RELA, REXO2, RFTN1, RHEB, RHOA, RIC8A, RIGI, RNF213, RNH1, RNPEP, RO60, ROBO4, ROCK1, ROCK2, RPA1, RPA2, RPA3, RPE, RPIA, RPL10, RPL10A, RPL11, RPL12, RPL13, RPL14, RPL15, RPL18, RPL18A, RPL19, RPL21, RPL22, RPL22L1, RPL23, RPL23A, RPL24, RPL27, RPL27A, RPL28, RPL29, RPL3, RPL30, RPL31, RPL32, RPL34, RPL35, RPL35A, RPL36, RPL37A, RPL38, RPL4, RPL5, RPL6, RPL7, RPL7A, RPL8, RPL9, RPLP1, RPLP2, RPN1, RPN2, RPS11, RPS12, RPS13, RPS14, RPS15, RPS15A, RPS16, RPS17, RPS18, RPS19, RPS2, RPS20, RPS21, RPS23, RPS24, RPS25, RPS27, RPS27L, RPS28, RPS29, RPS3, RPS3A, RPS4X, RPS5, RPS6, RPS7, RPS8, RPS9, RPSA, RRAS, RRAS2, RRBP1, RRM1, RRM2, RRM2B, RRP12, RSL1D1, RSU1, RTCA, RTCB, RTN4, RTRAF, RUFY1, RUVBL1, RUVBL2, S100A10, S100A11, S100A16, S100A6, S100A8, SAE1, SAFB, SAMD9, SAMHD1, SARNP, SART3, SBDS, SBSN, SCARB2, SCFD1, SCLY, SCP2, SCRN1, SCRN3, SDC4, SDCBP, SDF2L1, SDF4, SDHA, SEC13, SEC14L2, SEC22B, SEC23A, SEC23B, SEC23IP, SEC24A, SEC24B, SEC24C, SEC24D, SEC31A, SEC61B, SELENBP1, SEMA6B, SEPHS1, SERBP1, SERPINA1, SERPINB1, SERPINB6, SERPINB8, SERPINB9, SERPINE1, SERPINH1, SET, SETD3, SF1, SF3A1, SF3A2, SF3A3, SF3B1, SF3B2, SF3B3, SF3B4, SF3B6, SFN, SFPQ, SGSH, SGTA, SH2D3A, SH3BGRL3, SH3GL1, SH3GLB1, SH3PXD2B, SHMT1, SHMT2, SHOC2, SHTN1, SIAE, SKIC2, SKIC3, SKIC8, SKP1, SLC16A3, SLC1A5, SLC25A3, SLC25A5, SLC25A6, SLC35F6, SLC3A2, SLK, SMARCA5, SMC1A, SMC2, SMC3, SMC4, SMPD1, SMS, SNAP23, SNCA, SND1, SNRK, SNRNP200, SNRNP70, SNRPA, SNRPA1, SNRPB2, SNRPD1, SNRPD2, SNRPD3, SNRPE, SNRPF, SNTB2, SNW1, SNX1, SNX12, SNX2, SNX3, SNX5, SNX6, SOD1, SOD2, SORD, SP100, SPAG9, SPARC, SPART, SPOCK1, SPTAN1, SPTBN1, SQSTM1, SRGAP2, SRGN, SRI, SRM, SRP14, SRP19, SRP54, SRP68, SRP72, SRP9, SRPK1, SRPRA, SRPRB, SRPX, SRPX2, SRRM1, SRRM2, SRRT, SRSF1, SRSF2, SRSF3, SRSF6, SRSF7, SSB, SSBP1, SSR1, SSRP1, STAB1, STAM2, STAT1, STAT3, STAU1, STC2, STIP1, STK24, STMN1, STMN2, STOM, STOML2, STRAP, STRN, STRN3, STRN4, STT3A, STXBP1, STXBP2, SUB1, SUCLG1, SUCLG2, SUGT1, SULT1B1, SULT1E1, SUMF2, SUPT16H, SWAP70, SYNCRIP, SYNE1, TACC3, TAGLN, TAGLN2, TALDO1, TAOK3, TARDBP, TARS1, TAX1BP3, TBC1D15, TBC1D24, TBC1D4, TBCB, TBCD, TBCE, TCAF2, TCP1, TES, TF, TFG, TFRC, TGFBI, TGM2, TGOLN2, THBS1, THOC3, THOP1, THRAP3, THUMPD1, THYN1, TIA1, TIE1, TIGAR, TIMM44, TIMP1, TIMP2, TINAGL1, TIPRL, TJP1, TJP2, TK1, TKT, TLN1, TMED10, TMED2, TMED9, TMEM132A, TMEM43, TMOD3, TMPO, TMSB10, TMSB4X, TNPO1, TNPO3, TOLLIP, TOMM34, TOP1, TP53BP1, TP53I3, TPD52L2, TPI1, TPK1, TPM3, TPM4, TPP1, TPP2, TPR, TPT1, TRA2B, TRANK1, TRAP1, TRIM16, TRIM21, TRIM22, TRIM25, TRIM28, TRIM47, TRIP10, TRIP13, TRMT1, TRNT1, TSFM, TSLIG3B, TSN, TSR1, TSR2, TTLL12, TTN, TTYH3, TUBA1B, TUBA1C, TUBA4A, TUBB, TUBB3, TUBB4B, TUBB6, TUBB8, TUFM, TWF1, TWF2, TXLNA, TXN, TXNDC17, TXNDC5, TXNL1, TXNRD1, TXNRD2, TYMP, TYMS, U2AF2, UAP1, UBA1, UBA2, UBA3, UBA5, UBA6, UBA7, UBAP2L, UBE2I, UBE2M, UBE2O, UBE2Z, UBE3A, UBE3C, UBE4A, UBQLN1, UBR1, UBR4, UBR7, UBXN1, UCHL1, UCHL3, UCHL5, UFD1, UFL1, UFM1, UGDH, UGGT1, UGP2, UMPS, UNC45A, UPF1, UQCRC1, UQCRC2, UROD, USO1, USP10, USP14, USP15, USP24, USP39, USP4, USP47, USP48, USP5, USP7, USP9X, UTRN, VAC14, VAPA, VARS1, VASP, VAT1, VBP1, VCL, VCP, VDAC1, VDAC2, VDAC3, VIM, VPS13C, VPS16, VPS18, VPS25, VPS26A, VPS26B, VPS26C, VPS29, VPS35, VPS35L, VPS45, VPS4A, VTA1, VWF, WARS1, WASF2, WASHC4, WDFY1, WDR1, WDR44, WDR6, WDR77, XIRP2, XPNPEP1, XPO1, XPO4, XPO5, XPO7, XPOT, XRCC4, XRCC5, XRCC6, XRN2, YARS1, YBX1, YBX3, YES1, YWHAB, YWHAE, YWHAG, YWHAH, YWHAQ, YWHAZ, ZC3H15, ZNF185, ZNF207, ZPR1, ZRANB2, ZW10, ZYX, ZZEF1
